Paper: PMC8261504 (part 3 of 183)
Source: Rummagene, which extracts columns of genes from supplementary tables. Genes are given as human symbols even where the study used another organism, and not in the table's order.

Column: ADVS-8-2101458-s008.xlsx-S_Table_8_2_TCGA_cell_death-Unnamed_108
Caption: Supporting Table 8.2  Click here for additional data file
Genes (41): ANP32E, AP2A1, ASB2, CAD, CCNB2, CCNE1, CEBPG, CREBBP, DAP3, DCAF4, DCTN6, EIF4E3, ENPEP, FAHD2A, FAM3C, FJX1, GBF1, GFRA4, GNG11, GORASP2, GTPBP4, H3C8, HLA-E, HRAS, IFNA7, IFNG, IKZF5, KRT71, KYNU, LUM, MID1, NMI, PAG1, PAK2, PMAIP1, PSAP, PSMD8, SH3BGRL, TSC2, UGT1A10, USP43

Column: ADVS-8-2101458-s008.xlsx-S_Table_8_2_TCGA_cell_death-Unnamed_109
Caption: Supporting Table 8.2  Click here for additional data file
Genes (41): ABCA2, AP2A2, AREG, CCNB2, CCNC, CES2, CKAP2, CMSS1, COL6A1, CRK, CTNS, CTR9, CTSB, DIAPH3, FABP5, FOS, H3C12, HOXA1, HRH1, IFNA8, IFNGR1, LOXL3, LRRC46, LY9, MID1IP1, NAGA, NF1, OIP5, PACRGL, PPFIBP2, PSMD1, PSMD9, RANGAP1, SLC25A20, TIPARP, TMEM158, TRAM1, USP34, WDSUB1, ZNF688, ZXDC

Column: ADVS-8-2101458-s008.xlsx-S_Table_8_2_TCGA_cell_death-Unnamed_110
Caption: Supporting Table 8.2  Click here for additional data file
Genes (42): ABAT, AP1B1, CAPN1, CCN4, CCNT2, CCSAP, CRKL, DAB2, DBI, DEPDC7, DNAAF2, E2F5, H3C10, HSPBP1, HTR2A, IFNA10, IFNGR2, KBTBD11, KDM6B, LIPA, LRRC3B, MMP12, NCBP2, NRIP1, PGLYRP1, PITX1, POLK, PPIP5K1, PPP6R3, PSMD10, PURB, RPS6KA4, RRAD, SASH1, SLITRK5, SPINT1, SPTBN1, STEAP3, TGM2, TTYH1, VDAC2, ZWINT

Column: ADVS-8-2101458-s008.xlsx-S_Table_8_2_TCGA_cell_death-Unnamed_111
Caption: Supporting Table 8.2  Click here for additional data file
Genes (41): ABCC1, ACYP2, AP1S2, AP2B1, C1QC, C9orf40, CDAN1, CELF2, CRP, CYGB, DHFR, ECH1, EIF3J, GFER, H3C2, HLA-C, HMGXB4, HTR2B, IFNA14, KATNA1, KIF26B, MASTL, NECAB2, NFE2, NME3, NUP43, PCF11, PDRG1, PHF1, PSMD11, REV1, RFC4, RPH3A, SERPINH1, SGCB, SOCS1, SRF, VEGFA, WASHC4, YAF2, ZEB2

Column: ADVS-8-2101458-s008.xlsx-S_Table_8_2_TCGA_cell_death-Unnamed_112
Caption: Supporting Table 8.2  Click here for additional data file
Genes (41): ABCB4, ACKR1, ADAMTS8, ADCY3, AP1M1, ASB11, CDCA3, CTSV, DCTN1, DNAJC2, ELL2, ELMO1, FERMT2, FYN, GJB4, GRHPR, H4C1, HECA, HTR2C, IFNA16, IKBKB, IL24, KCNH2, KIF5B, MXD3, MYO9A, NAA30, NABP1, NEK3, NR1H3, PM20D2, PPP2R2D, PSMD12, RNF139, SGCD, SUPT7L, TAMALIN, TMEM147, TRIP13, TRMT2B, ZNF101

Column: ADVS-8-2101458-s008.xlsx-S_Table_8_2_TCGA_cell_death-Unnamed_113
Caption: Supporting Table 8.2  Click here for additional data file
Genes (41): AP1G1, ARMC10, ASB5, ASPM, ASPSCR1, BIN3, CYP1A1, CYP1A2, DCP1A, DCT, DNA2, FAM162A, GADD45A, GALK1, GGPS1, H2AX, H4C4, HHLA1, IFNA17, IL1A, KCTD15, KRT18, LAPTM4B, MAFG, MDM2, MGST2, MSL1, MYB, PCMT1, PDCD5, PSMD11, PSMD13, QRFP, RAF1, RGS11, SLC15A3, SP6, TM4SF4, TSN, VPS50, ZWINT

Column: ADVS-8-2101458-s008.xlsx-S_Table_8_2_TCGA_cell_death-Unnamed_114
Caption: Supporting Table 8.2  Click here for additional data file
Genes (40): ANP32E, APP, ASB6, BAD, BMI1, CCSER2, CLEC11A, COL18A1, CSTB, DNM1, EMP1, FGF2, FN1, FOXH1, FUBP1, H4C6, IFNA21, IL1B, MAP3K8, MELK, MZB1, NAPSA, NR1H3, PAK1, PCYT1A, PDGFD, PLCXD1, PPFIA4, RNASE2, SLC35G2, SLC61A1, SOCS3, SYT16, TCF7, TGDS, TMEM51, VWA1, WIPF2, ZBTB40, ZC2HC1A

Column: ADVS-8-2101458-s008.xlsx-S_Table_8_2_TCGA_cell_death-Unnamed_115
Caption: Supporting Table 8.2  Click here for additional data file
Genes (41): A2M, ACYP1, ALG8, AREG, ASB7, BYSL, CCNH, CD93, CD99, CHMP2B, COMP, DNAJB9, DYNC1H1, ENSA, FBN2, GINS1, H4C12, HEXB, ICMT, IFNB1, IL1R1, ITPR2, KLHDC9, MAT1A, MRPS31, PLEKHM1, PPM1A, PSME1, RAB3A, RPS6KA4, S100A11, SAT1, SEL1L3, SEMA3B, SMC4, SPEG, TEX261, TOP3B, TXNDC11, USE1, ZCCHC14

Column: ADVS-8-2101458-s008.xlsx-S_Table_8_2_TCGA_cell_death-Unnamed_116
Caption: Supporting Table 8.2  Click here for additional data file
Genes (40): ADAMTS9, AKIP1, AP3S1, APP, ASB8, B3GALNT1, BTNL9, CSRNP1, CSTF3, DYNC1I1, EBP, ERF, ERO1B, GPN3, H4C11, HCK, HEATR3, HIBADH, IL1RAP, ITPR1, ITPR3, KIF14, LNP1, MKI67, NRGN, PIGU, PIR, PRKAR1B, PRKCA, PSME2, RTL8C, SETMAR, SLCO3A1, SMC3, STAT3, TMCO6, TMF1, TOP2A, TRMT11, TUBB4B

Column: ADVS-8-2101458-s008.xlsx-S_Table_8_2_TCGA_cell_death-Unnamed_117
Caption: Supporting Table 8.2  Click here for additional data file
Genes (41): ARL6IP1, ASB9, ATP11A, CCL2, DNAJC10, DYNC1I2, FBXO25, H4C3, HASPIN, HRK, IL1RN, IRS2, KIF18B, KISS1, LASP1, LGALS8, LNX2, MAP4K1, MARVELD1, MPDZ, MRPS25, NEK2, PLAGL2, PRKAA1, PTK2, RFLNB, RIMS3, SRR, STMN1, STX6, SUCO, SUMF1, TICAM2, TIMM9, TMEM176B, TTC39C, TTF2, UBFD1, WDCP, ZEB2, ZNF98

Column: ADVS-8-2101458-s008.xlsx-S_Table_8_2_TCGA_cell_death-Unnamed_118
Caption: Supporting Table 8.2  Click here for additional data file
Genes (41): A1BG, ADCK2, AGTPBP1, BAK1, CKAP4, CMTM6, DEFB104A, DPP8, DYNC1LI2, EMCN, H4C8, HOXA5, IHH, IKBKB, IKBKE, IL2, JUN, KCNMA1, KNG1, MAPK13, MAPKAPK3, MCOLN1, MRPS15, MTMR2, MYL6, NRGN, PBXIP1, PCBD2, PFKFB1, PLEKHB2, PPEF1, PPFIA4, PSMG2, PTGER4, SAP30, SLC17A5, SLC46A3, SUCLG2, SVIP, ZNF24, ZNF771

Column: ADVS-8-2101458-s008.xlsx-S_Table_8_2_TCGA_cell_death-Unnamed_119
Caption: Supporting Table 8.2  Click here for additional data file
Genes (41): ABHD3, AP1S1, ATXN7, BAX, BCAT1, CADM3, CTSL, CYP4F11, DLGAP5, DNM2, DTYMK, DUS3L, DYNLL2, ESRRG, GKAP1, H4C2, HNRNPLL, IL2RA, IRAK1, JMJD1C, KRAS, KRT8, LGR5, LIMK2, NFATC3, NID1, NINJ1, NR1D2, NR5A2, PLXNA2, POLR3E, PTP4A1, SMOX, SNX10, SRPK2, STK25, TES, TUBB4B, UBL5, VCL, ZCRB1

Column: ADVS-8-2101458-s008.xlsx-S_Table_8_2_TCGA_cell_death-Unnamed_120
Caption: Supporting Table 8.2  Click here for additional data file
Genes (41): ACRV1, AEBP1, BATF3, BCL2, CCDC102B, CDKN3, CEMIP, DAO, DHCR24, ENO2, FAM219A, GSTA2, H2AC13, H4C5, HEXA, IL2RB, IRAK2, KIF23, MAPRE1, MRPS22, NHP2, NPSR1, NRG1, PLAG1, PTPN11, RENBP, RGS13, SEPSECS, SERPINE1, SLC30A1, SNRPE, SREBF2, STAM2, STK3, TMED3, TUBD1, UBE2F, UBR1, UTP25, VPS41, ZC2HC1A

Column: ADVS-8-2101458-s008.xlsx-S_Table_8_2_TCGA_cell_death-Unnamed_121
Caption: Supporting Table 8.2  Click here for additional data file
Genes (40): ADH1A, AKT1, BCL2L1, C1orf54, DDR2, DEFB127, E2F1, GNA13, H4C13, IDH2, IL2RG, IRF1, LRP4, LTBP1, MCM4, MLN, MSRB2, MYO5A, NPC1, ORC6, PIGQ, PLEKHA3, PLP2, PRKACB, PSMD11, PTGES3, RDX, RIN1, SELENOP, SLC38A1, SMAD6, SPTSSA, SUGT1, TAX1BP3, TMEM86B, TRAIP, UBE2D3, VIM, ZFAND5, ZSCAN10

Column: ADVS-8-2101458-s008.xlsx-S_Table_8_2_TCGA_cell_death-Unnamed_122
Caption: Supporting Table 8.2  Click here for additional data file
Genes (39): AEN, AFP, AKT2, B3GNT2, C2orf72, CAPRIN1, CIDEB, CXCR4, DEFB129, F2RL1, GMFB, GPC4, H4C14, HES1, HMMR, IFIT2, IL3, INPP5D, IRF2, MAZ, MINK1, MKLN1, MMP3, NEB, OXA1L, RAD54L, RB1CC1, ROCK1, RPL18A, SAV1, SLC17A5, SMARCAD1, SPTBN2, TMEM45A, TRAK1, TRMT2A, TXNL1, ULBP1, VCAM1

Column: ADVS-8-2101458-s008.xlsx-S_Table_8_2_TCGA_cell_death-Unnamed_123
Caption: Supporting Table 8.2  Click here for additional data file
Genes (41): ACBD4, AK3, APLF, ASB15, ATG101, C17orf75, C9orf85, COX7A1, DCXR, EFNB3, FCGR1A, FRS2, GAB2, GALNT3, GPSM2, HINT3, IL3RA, IL7, IRF3, KRT13, LAMB1, LEF1, LMNB1, NR1D2, NR2C2, ODF2, PAWR, PLAUR, POLR1B, POR, RAC2, RGS21, RNF138, RPS27A, SCARB2, SLC16A6, SMC2, TMF1, TUBB2A, UBE2V2, YWHAH

Column: ADVS-8-2101458-s008.xlsx-S_Table_8_2_TCGA_cell_death-Unnamed_124
Caption: Supporting Table 8.2  Click here for additional data file
Genes (40): AHI1, ASB12, ATP2A2, B4GALT5, CLYBL, CMC4, CRACR2B, DNA2, EXOSC6, HAAO, HEG1, HIPK1, HOXD8, HSD17B11, HYAL1, IFI27, IGF1, IL5, IRF7, JUN, KLF9, MACROD2, MTAP, NDC80, NFU1, NIPBL, NMB, NPC2, PEX1, POLR3GL, PRKRA, RFX4, RIPK2, RNF151, SATB1, SFXN1, SLC48A1, TASP1, TRAM2, VCX2

Column: ADVS-8-2101458-s008.xlsx-S_Table_8_2_TCGA_cell_death-Unnamed_125
Caption: Supporting Table 8.2  Click here for additional data file
Genes (40): ADCY3, ARL4A, ASPH, BID, CABP1, CLN5, CPEB4, DLGAP5, ELOVL6, EPHA4, EZH2, FCGR2B, FNDC3A, FNTA, H2BC12, HP1BP3, IL5RA, INMT, IRS2, JUN, KCTD20, MAPK14, MICAL1, NMBR, NOTCH2, NPM3, NSG1, OSTF1, PSMB4, PTCH1, QKI, RBPMS, SERPINC1, SLC39A14, SMARCB1, SMC4, TMEM140, TXNIP, WDHD1, YAF2

Column: ADVS-8-2101458-s008.xlsx-S_Table_8_2_TCGA_cell_death-Unnamed_126
Caption: Supporting Table 8.2  Click here for additional data file
Genes (40): AIF1, CADPS, CDKN2D, CTNNA1, CTNNBIP1, CTSA, CYP39A1, DCP1A, DPYSL2, EAF2, FBXW2, FCGR3A, GPRC5C, HNRNPDL, IL6, KAT2B, LIN37, LY9, MAPK13, MARCKS, MCM3, MEPCE, NCOA5, NRAS, OTUD4, PEDS1-UBE2V1, PKLR, PLS3, PSMA8, PXDN, RHBG, RORA, RSPO3, SERPINB1, SOCS3, SULT1B1, TAF1D, TPD52, UBE2S, ZC3H7A

Column: ADVS-8-2101458-s008.xlsx-S_Table_8_2_TCGA_cell_death-Unnamed_127
Caption: Supporting Table 8.2  Click here for additional data file
Genes (40): ABCG1, ADAM12, BCAN, CDC16, CENPU, CHST11, CMAS, CRHR2, CSF2, CYP2C8, FXYD5, IL6R, LAT2, LBP, MBD2, MGAT4A, MT1H, NLE1, NOS1, NSDHL, NTS, OLR1, PBK, PDGFC, PPARGC1A, RBM48, RGS17, RNF182, RNF41, RUNX2, SEC23IP, SLC33A1, SNU13, SS18, TAOK3, TEAD2, TPP1, TRIB3, VCAN, YES1

Column: ADVS-8-2101458-s008.xlsx-S_Table_8_2_TCGA_cell_death-Unnamed_128
Caption: Supporting Table 8.2  Click here for additional data file
Genes (38): ABCC1, ABCD3, ABTB2, ATP2B4, BID, BNIP3, C1orf35, CCNF, CLTA, CSF2RA, EPS8L1, FIGN, GLYAT, H2AZ1, H3C7, HLA-B, IL6ST, JUND, LGALS3, MPO, MSRB2, MYBL2, NFE2L3, NHP2, NR3C1, NTSR1, NUP98, PCMT1, PLCB3, PLK1, POU2AF3, PRPS1, SEC31A, SELENBP1, SOCS6, STX16, TCF4, TMEM163

Column: ADVS-8-2101458-s008.xlsx-S_Table_8_2_TCGA_cell_death-Unnamed_129
Caption: Supporting Table 8.2  Click here for additional data file
Genes (39): ATP5PF, BMX, CAV3, CCNB1, CLK4, CLTB, CMTM5, CREB5, CSF2RB, CTH, DEFB132, DKK3, ENPP2, EPB41L2, EPC1, FGFR3, GAS2L3, GBA1, H2BC11, HGS, HK2, IFRD1, IL7, MAPK8IP2, MINPP1, MXD1, NCAPG, NEDD4L, OGFOD3, OXT, PLXND1, SPOPL, SRSF3, TMF1, UBOX5, WIPI2, WSB1, ZBTB14, ZNF117

Column: ADVS-8-2101458-s008.xlsx-S_Table_8_2_TCGA_cell_death-Unnamed_130
Caption: Supporting Table 8.2  Click here for additional data file
Genes (40): ABR, ATP2B4, B4GALT1, BAG2, BIRC5, CA5A, CLN3, CSH1, CUX1, CYP27A1, EIF1, EVI2B, GM2A, GMFG, GMNN, IL7R, JPT1, KDM4A, KLRK1, LCMT1, NCAPG, NUCLEOLIN, OXTR, PDE1B, PDE4DIP, PHKB, POLD4, POLI, PRL, SEZ6L2, SIK3, SMAD3, SOBP, SPTAN1, ST3GAL4, TAF1C, TCERG1, USP9X, VAMP4, VPS37B

Column: ADVS-8-2101458-s008.xlsx-S_Table_8_2_TCGA_cell_death-Unnamed_131
Caption: Supporting Table 8.2  Click here for additional data file
Genes (39): BLOC1S1, CD180, CENPL, CLTC, CPTP, CYB5R2, DDHD1, DIAPH2, FZD5, IL18, KIFAP3, MAPKBP1, MBD4, MIA2, NFE2L3, NUAK2, P2RY1, PANK3, PCLAF, PDGFRA, PTTG1, RBM20, RWDD3, S100P, SEL1L, SMC5, SMURF2, SPAG4, SSB, SUOX, TACC1, TAF1B, TFDP1, TMED7, TSPAN9, TTC17, USP16, XPO4, ZNF672

Column: ADVS-8-2101458-s008.xlsx-S_Table_8_2_TCGA_cell_death-Unnamed_132
Caption: Supporting Table 8.2  Click here for additional data file
Genes (40): ABCB9, ACP2, AGXT, ANXA3, CD302, CD79B, CENPF, CLCN4, CMPK1, COL7A1, CSK, DEFB103A, FAM3C, GDI1, GOSR2, GOT1, GTSE1, IFNAR1, IL10RB, INPPL1, JCHAIN, LAMP3, MAFF, MYL9, MYNN, ORC6, P2RY2, SIRAL2, SNRK, STK16, TAF1A, TAF1B, TICAM2, TJP1, TMEM35A, TRIM32, TUBA1A, YEATS4, ZMIZ2, ZNF254

Column: ADVS-8-2101458-s008.xlsx-S_Table_8_2_TCGA_cell_death-Unnamed_133
Caption: Supporting Table 8.2  Click here for additional data file
Genes (40): AHNAK, AXL, CASP6, CCDC80, CCNH, CETN3, DOP1B, DSG2, ESPL1, FBLN5, FOXO1, GAA, GSPT1, IRAK1, JUND, KLC3, KMT5C, LMO3, MAPK6, MBL2, MRPS11, NOCT, P2RY6, P4HA2, PAK6, PHF20, RAD54L, ROCK1, SEC61A1, SERPING1, STK17B, SYNE3, TADA3, TMEM65, TNF, TSR3, TXNRD3, UGGT1, VWA5A, ZZZ3

Column: ADVS-8-2101458-s008.xlsx-S_Table_8_2_TCGA_cell_death-Unnamed_134
Caption: Supporting Table 8.2  Click here for additional data file
Genes (39): ACP5, AK3, ART1, BLZF1, CBS, CCT4, CENPF, CYBRD1, DSCAM, E2F1, EPCAM, EVI2A, FBXO42, FLCN, FOXO3, GALC, GTF3C5, HJURP, INSIG1, IRAK2, MCUB, MYO5A, NMI, NOTCH2, P2RY11, PCBD1, PGRMC2, PHKA2, POLQ, PRC1, RNF11, SELENOO, SLC37A4, SNAP23, SRSF5, STX17, TASOR2, TICAM1, TNFRSF1A

Column: ADVS-8-2101458-s008.xlsx-S_Table_8_2_TCGA_cell_death-Unnamed_135
Caption: Supporting Table 8.2  Click here for additional data file
Genes (39): ADA, AKAP13, CACNA1S, CD46, CD69, CDC34, CDK17, DDX21, DTYMK, DZIP3, GHRL, GTF3C4, HMGB3, IFIT2, IRF1, KLHL20, MMP9, MND1, MT2A, NAGA, NAV2, NDUFA3, NDUFB1, NQO2, OTUD3, PIF1, POLD4, POLG, RAP1GAP2, ROS1, RSF1, RUNDC3B, SLC30A6, SNX9, TLE2, TNFRSF21, TOMM20, TP53, UBE2U

Column: ADVS-8-2101458-s008.xlsx-S_Table_8_2_TCGA_cell_death-Unnamed_136
Caption: Supporting Table 8.2  Click here for additional data file
Genes (39): AGFG1, ARAP2, AURKA, CDC20, CSTPP1, CTLA4, EXOSC10, FBXO33, GAS6, GNG13, GTF3C3, HIPK2, IRF2, KDELR2, KPNA2, LARP1, LGALS8, MCM10, MEF2A, MUC4, NAGLU, NDUFA7, OSBPL1A, PIGA, PLCD3, RAB11FIP2, SH3BP1, SLC12A7, SLC2A2, SLC5A6, SMARCE1, SPTLC1, ST6GALNAC4, STK33, TAB2, TAF13, TNFRSF17, TRAF2, TRIM47

Column: ADVS-8-2101458-s008.xlsx-S_Table_8_2_TCGA_cell_death-Unnamed_137
Caption: Supporting Table 8.2  Click here for additional data file
Genes (38): ADAMTS5, ADD3, AKAP6, ALDH2, ARHGEF2, ASF1A, AURKA, CCNE1, CTSB, DNAAF4, DOHH, FAM110A, FAM114A1, GATA2, GBP1, GDF3, HLA-G, IRF3, KIF20A, MARCKSL1, MEF2C, MVB12B, MYOG, NCS1, PDLIM5, PIK3CA, PLG, POLR1C, PRKG2, PSMC5, PSME4, RDX, RGS2, SPAG5, STARD10, TFF3, TYMP, UQCC4

Column: ADVS-8-2101458-s008.xlsx-S_Table_8_2_TCGA_cell_death-Unnamed_138
Caption: Supporting Table 8.2  Click here for additional data file
Genes (34): ACKR1, ARHGAP19, ATP10A, AZGP1, BCS1L, COL1A2, CTSD, DENND1B, DEPDC1, EID1, HPS4, IFNGR2, IL18, IRF4, ITGA6, KIF2C, MEFV, MPZL3, MRPS33, NSFL1C, PHLPP1, PIK3R1, PPP2CA, RANBP1, SBNO1, SHC3, SHMT1, SIVA1, SNAPC2, SYNJ2, TPM4, TRIM13, ZFC3H1, ZNF189

Column: ADVS-8-2101458-s008.xlsx-S_Table_8_2_TCGA_cell_death-Unnamed_139
Caption: Supporting Table 8.2  Click here for additional data file
Genes (36): ABCB11, ANXA1, ASPM, CEP55, CNN3, COL6A1, CTSH, CUX2, DEXI, DHX8, DNAJB1, FBXW11, HIKESHI, HJURP, IRF5, LLPH, MAP3K1, MPPE1, MPV17L, NDUFB2, NFIB, NLRP2, NUCKS1, PAN2, PHF3, PIK3R2, ROCK2, SLC12A3, SLC1A5, TBC1D1, THAP2, TMCC1, TMSB15A, TXNL4B, UBA52, VILL

Column: ADVS-8-2101458-s008.xlsx-S_Table_8_2_TCGA_cell_death-Unnamed_140
Caption: Supporting Table 8.2  Click here for additional data file
Genes (38): AASS, BAG1, CD44, CFLAR, CKAP2L, CLIP1, CRELD2, CSE1L, CTSK, ERCC6L, ERGIC1, FAM114A1, FBXL3, GTF2F1, IRF1, IRF6, MRPS18B, MUS81, MYCN, MYD88, NDUFA10, PCK1, PCK2, PEAK1, PLCB2, PTGER3, PTPRK, RAB27A, RGL1, RHNO1, RIPOR2, SET, SNRK, SPRY2, TAC3, UBAP2L, UBR2, VIM

Column: ADVS-8-2101458-s008.xlsx-S_Table_8_2_TCGA_cell_death-Unnamed_141
Caption: Supporting Table 8.2  Click here for additional data file
Genes (36): ABTB3, ACSS2, ACVR1, AHR, APOA5, ATF1, AURKB, CLCN6, CTSL, CYB5R1, DBF4, F13A1, GATA3, GTPBP6, ICOSLG, IRF7, MAP1B, NCDN, PARN, PBK, PGAM2, PLCB3, PRPF39, PTTG1, PYCARD, RAD1, RDM1, RHEB, S100A11, SIKE1, SMN1, STK17B, SYNE3, TPM1, YWHAB, ZCCHC3

Column: ADVS-8-2101458-s008.xlsx-S_Table_8_2_TCGA_cell_death-Unnamed_142
Caption: Supporting Table 8.2  Click here for additional data file
Genes (37): ABHD18, ARHGAP10, C3, CAPN1, CCDC59, CPT2, CTNNA1, CTSV, CXCR4, DDAH2, DUSP9, EIF2AK2, ETF1, GGTA1, H2BC21, IRS1, ITGB1BP1, JMJD8, KALRN, KATNBL1, KCNA5, KCNN3, MCUB, NFKB2, PEBP1, PEDS1, PLCB4, PROSER1, PSMC2, RBBP6, RIOK2, SERPINB8, SLC24A3, TRMT10B, UBIAD1, UBR4, UQCR10

Column: ADVS-8-2101458-s008.xlsx-S_Table_8_2_TCGA_cell_death-Unnamed_143
Caption: Supporting Table 8.2  Click here for additional data file
Genes (38): ALX3, AQP3, ARHGAP44, ARHGEF18, CASP3, CAV2, CDC25C, CDC42, CGREF1, CHIA, COX6C, DTX3L, FBXO5, GNAQ, GOSR1, HADH, HDAC2, HSD11B2, ILRUN, ISG20, MREG, NFKBIA, NHP2, NNMT, PATZ1, PMCH, RAD54L, RIT1, RRAGC, RUFY3, SEC61G, SHCBP1, SLC49A3, STK32C, TIPRL, TSC22D2, TWIST2, TXNIP

Column: ADVS-8-2101458-s008.xlsx-S_Table_8_2_TCGA_cell_death-Unnamed_144
Caption: Supporting Table 8.2  Click here for additional data file
Genes (36): ALG5, BMP1, BORA, BTLA, CASP6, CHD4, CMBL, CSGALNACT1, DCTN6, DHRS1, G0S2, GCLM, GNG2, JAK1, LIMD2, MAD2L1, MKRN1, MLH3, MOB3C, NFKBIB, PCM1, PPP1R12B, RBM8A, RCAN3, SF1, SKIL, SORL1, SPARCL1, SUN1, TAP2, TAX1BP1, TMCC2, TP53INP2, VANGL1, ZMYM1, ZNF467

Column: ADVS-8-2101458-s008.xlsx-S_Table_8_2_TCGA_cell_death-Unnamed_145
Caption: Supporting Table 8.2  Click here for additional data file
Genes (38): ABCG8, ATP6AP2, ATXN1, AVP, CAMKK2, CASP7, CCT2, CDCA7, CETP, CNN1, CTSO, DIAPH3, H2BC12L, HMGB2, IFI16, IFI30, IRAK2, JAK2, KIF14, KIF4A, NEIL3, NFAT5, NMB, NT5C, NTS, OSTM1, P2RX7, PRIM2, PRNP, SHC1, SIK1, SP110, TCTA, TOB2, TRIM32, ZFR2, ZMYND8, ZNF3

Column: ADVS-8-2101458-s008.xlsx-S_Table_8_2_TCGA_cell_death-Unnamed_146
Caption: Supporting Table 8.2  Click here for additional data file
Genes (38): AMD1, ANGPTL2, ANXA3, ATP11A, AVPR1A, BCL6, CALML4, CASP8, CCNA2, CDC26, CDKN1A, CEP20, CEP55, CHRNA3, CKAP2L, CLSTN1, CTSS, DCAF7, DEFB107B, DUSP10, EIF4E2, ETNK1, FAM217A, FTL, GPD1L, HSPA4L, JAK3, NUP42, PAPSS2, PCGF6, PLAAT1, PLTP, PRKD2, REN, SHMT1, SLC39A4, TFR2, ZFP36L2

Column: ADVS-8-2101458-s008.xlsx-S_Table_8_2_TCGA_cell_death-Unnamed_147
Caption: Supporting Table 8.2  Click here for additional data file
Genes (37): ABLIM3, AVPR1B, CASP9, COBL, CXADR, CYP2E1, DEFB104B, E2F3, ECT2, EEF1E1, F12, FNDC3B, FNTA, FOXO4, G3BP2, KPNA1, KRT84, MASP2, MBTPS1, MRPL48, MTOR, NATD1, NBAS, NFIB, PCOLCE, PSMA3, RAB22A, RAD21, RBM43, RHOBTB3, RPGR, SERPING1, SFPQ, SMAD5, TYW2, UBE2C, UBE2E1

Column: ADVS-8-2101458-s008.xlsx-S_Table_8_2_TCGA_cell_death-Unnamed_148
Caption: Supporting Table 8.2  Click here for additional data file
Genes (38): AKAP1, ASPM, AUNIP, BCL2, CCDC186, CDCA3, CDK14, CSNK1G1, CYBA, DEFB106B, DTNA, EMP1, FBXO32, GOLIM4, GPR78, HAO1, IMPA2, JADE2, KPNB1, LPCAT4, MAK16, MPP2, NR2F2, OAS2, PLIN3, PRKCA, REG3A, RICTOR, RNF128, RRP8, SETD2, SHISA5, SIRAL2, SQSTM1, STK24, TRIM44, VAC14, WDR12

Column: ADVS-8-2101458-s008.xlsx-S_Table_8_2_TCGA_cell_death-Unnamed_149
Caption: Supporting Table 8.2  Click here for additional data file
Genes (37): ACP6, ASPA, CASP10, CCAR2, CCNF, CDR2, CYB5A, CYBB, DEFB105B, DNAJB9, EIF4E, EMP3, FHOD3, FLACC1, FOSL2, FYB1, HGSNAT, HOXA1, KLF9, KPNA2, MARCKS, MYRIP, NIFK, NUDT7, PAK1IP1, PARP1, PDE4B, PKP1, PRKCD, RNF20, SIK1, SKIL, SMARCD2, TFDP2, TRIM27, ZFP36, ZNF571

Column: ADVS-8-2101458-s008.xlsx-S_Table_8_2_TCGA_cell_death-Unnamed_150
Caption: Supporting Table 8.2  Click here for additional data file
Genes (38): ARHGAP11B, BAG2, BARD1, BDH2, CBFA2T3, CD180, CYLD, DDX3X, DET1, DYNLL1, ENDOD1, FYN, GRWD1, HMGB2, IFI16, INSM1, KLF9, KPNA3, MED10, NDUFB6, PCBP2, PDGFA, PLA2G2D, PLK4, PPARG, PPIL1, PRKCE, PROC, RAB27A, RAB36, RAG2, RHBDD3, SLC10A1, TEX2, ULK1, ZFP36, ZNF529, ZNF93

Column: ADVS-8-2101458-s008.xlsx-S_Table_8_2_TCGA_cell_death-Unnamed_151
Caption: Supporting Table 8.2  Click here for additional data file
Genes (38): AP2A1, APPBP2, ARIH2, B3GALNT1, CPXM2, CYP3A43, DEPDC1, DPP3, EIF4E, FZR1, HECA, HIKESHI, IRAK4, KPNA4, LMNTD1, LOXL1, MAFF, NEB, NEXN, NHERF1, PICK1, PNO1, PPP1R10, PRKCH, PSMD12, RFTN1, RIT1, RNF144B, RRP1B, SEMA4F, TEAD3, TESK1, TFPI2, THSD1, TMEM138, TMSB10, TRADD, TUBB2A

Column: ADVS-8-2101458-s008.xlsx-S_Table_8_2_TCGA_cell_death-Unnamed_152
Caption: Supporting Table 8.2  Click here for additional data file
Genes (36): ACAA2, APPL1, BCL2L11, BZW2, CAST, CD55, CXCL8, DAXX, DCTN3, EP400, EPB41L4B, GPT, HERC5, INPP1, KIF23, KIFC1, KPNA5, MBNL2, ME1, NFIC, NUDT5, PBK, POR, PRKCQ, RARA, RASGRP3, RIPK1, RPA3, SCLY, TCEA1, TMEM158, TMEM161B, TPD52, TTK, WAC, ZNF226

Column: ADVS-8-2101458-s008.xlsx-S_Table_8_2_TCGA_cell_death-Unnamed_153
Caption: Supporting Table 8.2  Click here for additional data file
Genes (36): ADIPOR2, ANAPC13, AP2A2, APOBR, APPL1, CCL7, CDR2, CFB, CHAF1B, CITED1, CYB5R1, CYLD, DENND5A, EPHX1, FBXW2, H4C3, HS2ST1, IFIT1, KIF23, KRAS, MAPK1, MECP2, MRPL2, MRPS33, NENF, PDCD10, PDSS1, PLK2, PRCP, RAB13, TAC1, TBC1D8, TLR7, TNFSF10, UFD1, VPS33A

Column: ADVS-8-2101458-s008.xlsx-S_Table_8_2_TCGA_cell_death-Unnamed_154
Caption: Supporting Table 8.2  Click here for additional data file
Genes (37): ADAMTS15, ALDH3A2, ALKBH1, AP1B1, BLVRB, C6, C7, COL4A1, DEDD, DRC8, ECSIT, FADD, GZMH, HSF2, IMPDH1, JCAD, JUN, KCNS2, MAPK3, MMD, OPA1, PEDS1-UBE2V1, PLCB4, PLVAP, PMFBP1, PRKAA1, RCHY1, RFC1, RND3, SLC25A15, SPINT2, TM4SF20, TP53BP2, TPD52, TRABD, USP6NL, WASHC2C

Column: ADVS-8-2101458-s008.xlsx-S_Table_8_2_TCGA_cell_death-Unnamed_155
Caption: Supporting Table 8.2  Click here for additional data file
Genes (37): AP2B1, ATP5F1D, CAV2, CAVIN1, CHM, EDAR, ETS2, FANCD2, FIRRM, FZD2, GBP7, GIT2, GNG12, IGF2R, IGLL1, ISG15, KLF9, LMO1, LSM4, NDRG1, NIPBL, PIK3R1, PMEPA1, RACGAP1, RERE, REV3L, SST, STK17B, SYNCRIP, TCF7L1, TLR8, TMEM38A, TNFRSF10B, TRDN, UGCG, USP48, WSB1

Column: ADVS-8-2101458-s008.xlsx-S_Table_8_2_TCGA_cell_death-Unnamed_156
Caption: Supporting Table 8.2  Click here for additional data file
Genes (35): ABCB11, AREG, BAG5, CFLAR, CMC2, CTNND2, DCLK1, DOK1, DPY19L1, DTNBP1, ERN1, GBP6, GCHFR, GMEB2, H1-0, JPT1, KIF26A, KPNB1, LCK, LYPD1, MAGEA6, MAPK7, MAPK8, MB21D2, PIK3C3, PIK3CD, PKNOX1, PNPLA4, RAPGEF4, RNF121, RTKN, S100A4, SCN1B, SEC16A, SNX2

Column: ADVS-8-2101458-s008.xlsx-S_Table_8_2_TCGA_cell_death-Unnamed_157
Caption: Supporting Table 8.2  Click here for additional data file
Genes (36): ANTXR1, BCL3, CLIP1, CYB5R1, DCTN1, FBXO2, FMOD, GGCX, GPCPD1, IFNGR2, ITGB4, KIAA0319, LHPP, LYN, MAP2K1, MPZL1, NFIA, OSBPL10, P2RX3, PIK3AP1, PIN1, PMP22, RACGAP1, RAPGEF2, RBM8A, RDH11, RPP25, SASS6, SRD5A1, ST3GAL6, THUMPD1, TMSB4X, TOMM40, UBE2I, UNC5A, VTI1B

Column: ADVS-8-2101458-s008.xlsx-S_Table_8_2_TCGA_cell_death-Unnamed_158
Caption: Supporting Table 8.2  Click here for additional data file
Genes (35): AP1G1, APOE, APP, ATXN7, AZIN1, BMF, BTK, CDK5R1, CPNE1, CTNND1, DCUN1D5, DDIT3, DUSP8, EHD3, EIF5, FBXW8, LTBP3, MAP2K2, MAP3K3, NFYC, NT5E, NUDT4, NUSAP1, OGA, PECAM1, PLCG2, PTX3, RALGPS1, S1PR4, SSB, TCF3, TOR1AIP2, TRIM63, VCX3A, WWTR1

Column: ADVS-8-2101458-s008.xlsx-S_Table_8_2_TCGA_cell_death-Unnamed_159
Caption: Supporting Table 8.2  Click here for additional data file
Genes (36): ABCC10, ANLN, AVL9, C1R, CIITA, DDOST, ECM2, EML3, FBXO6, FGFRL1, IFITM3, IFRD1, ILF2, KHNYN, LGALS3BP, LTB4R2, LY75, MBP, MUSTN1, NDC80, NDUFB3, PIGN, PLA1A, POLR3K, PTTG1, RPE, RPS4Y1, RPS6KA6, TJP2, TLR9, TMEM184B, TOR4A, TSPY1, TTYH3, TUBA4A, YAE1

Column: ADVS-8-2101458-s008.xlsx-S_Table_8_2_TCGA_cell_death-Unnamed_160
Caption: Supporting Table 8.2  Click here for additional data file
Genes (34): ADGRL4, ANKRD10, ARIH1, ATF7IP, C4A, CASP7, CD59, CDKN1B, CKS2, DEFA1, DUSP7, FBXO4, GINS1, H2BC9, KCNJ14, NAT9, NDUFAF1, NMUR2, PBK, PCSK5, PSMF1, RCSD1, RGS4, RHOH, RNF125, SELENOM, SLC9A2, SORL1, SYBU, SYNE1, UBE2E1, UCHL1, UCN3, WARS1

Column: ADVS-8-2101458-s008.xlsx-S_Table_8_2_TCGA_cell_death-Unnamed_161
Caption: Supporting Table 8.2  Click here for additional data file
Genes (35): ANKRD11, ARPC1B, BCCIP, CDCA8, CDK1, CYSLTR2, DEFA3, DHFR, DOP1B, ENO2, ENSA, EP300, ETS1, FBXO3, FMO4, GALK1, HSPA8, KRR1, LIMK1, MAGED1, MAP1A, MT2A, NUSAP1, PDF, PPP2CA, PRC1, REEP2, RPS6KA1, SLC40A1, SLC52A2, STAT1, TRIM21, VEGFA, ZNF248, ZNF407

Column: ADVS-8-2101458-s008.xlsx-S_Table_8_2_TCGA_cell_death-Unnamed_162
Caption: Supporting Table 8.2  Click here for additional data file
Genes (34): ARHGEF7, BNIP3L, CDC7, CDCA2, CKS1B, CTTNBP2NL, DEFA4, EMILIN1, FAS, HDIP1, HMGB2, HOXB8, HSD17B6, KTN1, LAT, LSS, MBD2, MICOS13, MNMIP1, MX1, MYO6, PDIA5, PPP2CB, PSMD6, PYM1, RPS27, SERPINB1, SLC39A10, TIMM17A, TMEM39A, TPD52L3, TRPC7, UBE2QL1, ZGRF1

Column: ADVS-8-2101458-s008.xlsx-S_Table_8_2_TCGA_cell_death-Unnamed_163
Caption: Supporting Table 8.2  Click here for additional data file
Genes (33): B9D1, CBX5, CCDC88A, CDH1, CYP4A22, DEFA5, DEPP1, DYRK1A, FHAD1, GSR, HOXD3, IL18, KAT2A, KIF14, KLHL20, MAFF, MX2, NFKB2, NUSAP1, PARP9, PPP2R1A, PTAFR, RECQL, RRBP1, RSAD1, SRXN1, STK24, SYNGR4, TM7SF3, TSFM, UBE2C, USB1, ZFP62

Column: ADVS-8-2101458-s008.xlsx-S_Table_8_2_TCGA_cell_death-Unnamed_164
Caption: Supporting Table 8.2  Click here for additional data file
Genes (32): AGPAT5, APLP1, CERT1, CXCR4, CYCS, DEFA6, ENDOD1, FSTL3, IGBP1, INPP5K, ISG20, KLHL5, LDHA, MMP3, MSX2, MYD88, MYL7, PKP2, PPP1R2, PPP2R1B, PTGER1, RASGRP2, SAMD9L, SGCE, SPHK1, SPINK1, SRD5A1, SYPL2, TBCD, TXNRD3, UBE2S, VCPKMT

Column: ADVS-8-2101458-s008.xlsx-S_Table_8_2_TCGA_cell_death-Unnamed_165
Caption: Supporting Table 8.2  Click here for additional data file
Genes (31): ANKRD10, ARFGAP1, CDK17, CENPE, CLDN14, CXCR5, DEFB1, ELF4, HAUS8, HSPA4, ID3, KIF4B, MAP2K6, MEIS2, NCAM1, NR4A1, ORAI2, OSMR, PCTP, PDLIM7, PIP5K1B, PPP1R17, PPP2R5D, PTGFR, RASSF7, RBM10, STAG2, STRN, TSPY2, UPF3B, XPC

Column: ADVS-8-2101458-s008.xlsx-S_Table_8_2_TCGA_cell_death-Unnamed_166
Caption: Supporting Table 8.2  Click here for additional data file
Genes (32): AQP9, BHMT, CD2BP2, CYP26B1, DEFB4A, DMP1, EARS2, ECT2, FAF2, FNDC4, GMIP, GRB2, HMG20B, HSPA6, ICA1, LCN2, NDRG4, NEDD4, NEU1, NT5DC2, OTUD5, PATJ, PNPLA4, PPP2CB, RAF1, RYK, SLC18A1, SLC29A1, SLC39A6, TAF1, TSC22D4, TYSND1

Column: ADVS-8-2101458-s008.xlsx-S_Table_8_2_TCGA_cell_death-Unnamed_167
Caption: Supporting Table 8.2  Click here for additional data file
Genes (32): ACSM3, ANXA2, ATL3, BUB1, CD274, CDC6, CDKN1A, CFD, COX20, DDAH2, GNB4, HSPB1, LMTK1, MAGOH, NFKB2, NUDT11, OGDHL, PCF11, PRKCD, PRKCSH, PRSS1, RAB2A, RLF, S100A6, SDHAF3, SERPINE2, SERPINH1, SOCS6, TAOK1, UBE2K, UNC5CL, ZNF391

Column: ADVS-8-2101458-s008.xlsx-S_Table_8_2_TCGA_cell_death-Unnamed_168
Caption: Supporting Table 8.2  Click here for additional data file
Genes (32): ACADL, AGO1, ALDOC, ANKRD40, BIN3, BTG2, CDK11A, DEFB103B, DNM1, DRC4, FBXL4, FGFR3, FLT3LG, FUNDC1, GGCT, GPR27, HOXB6, HSP90AB1, ITPRIPL2, LAMC1, LANCL2, MRPL9, NPS, NRAS, POLR3G, RACGAP1, SENP1, SFRP1, SH2B3, TNFSF9, UACA, YAP1

Column: ADVS-8-2101458-s008.xlsx-S_Table_8_2_TCGA_cell_death-Unnamed_169
Caption: Supporting Table 8.2  Click here for additional data file
Genes (31): AGER, AKAP8, ARHGEF10L, ARPC2, BARX1, CCL16, COL4A1, CREB1, DYNC1I1, FADD, FGFR1, FUCA1, IPPK, KDM6A, LIMK1, LSM2, MAPK1, ME3, NASP, NUP88, PDIA3, PHF8, RGS2, RSRC2, RUBCNL, SMAP1, SMIM15, TMEM160, TYW1, UBQLN2, WEE1

Column: ADVS-8-2101458-s008.xlsx-S_Table_8_2_TCGA_cell_death-Unnamed_170
Caption: Supporting Table 8.2  Click here for additional data file
Genes (31): BICD1, BSCL2, CDH2, CFB, CXCL2, DCXR, DYNC1H1, ELMO2, ENSA, ETAA1, FGFBP3, FZD2, GON4L, GRK6, GSK3A, IPO7, LRRC8E, MAPK3, MKI67, MTCL1, NDE1, NME4, NREP, OAS1, OSGEPL1, PARP3, PELI1, PPP2R2A, RPS6KA1, SLC12A2, SYPL1

Column: ADVS-8-2101458-s008.xlsx-S_Table_8_2_TCGA_cell_death-Unnamed_171
Caption: Supporting Table 8.2  Click here for additional data file
Genes (32): ABHD14A, ACADVL, ADGB, ATF3, BLNK, CKAP2, CNFN, CYP1B1, DYNC1I1, EAF2, ITPR3, KANSL2, MAGEA3, MAPK7, MCUB, MPV17, MRPS22, NME6, OAS2, OCIAD2, POP5, RECK, RPS6KA2, SERPINB9, SETX, SLC22A1, SUMO3, THEMIS2, TTN, WRN, XBP1, ZC3H3

Column: ADVS-8-2101458-s008.xlsx-S_Table_8_2_TCGA_cell_death-Unnamed_172
Caption: Supporting Table 8.2  Click here for additional data file
Genes (29): ADD2, AFG2A, BTN2A1, CD38, CREM, CYBA, DNAJA1, DYNC1I2, EFHD2, EPHX1, FADS1, GADD45G, GCDH, GLI1, ICOS, LGALS3BP, MAPK8, MRPS34, OAS3, PEX11B, PIR, PLK1, POU2F1, PRPF38B, PSAP, RIDA, RIPK3, RPS6KA3, SOS2

Column: ADVS-8-2101458-s008.xlsx-S_Table_8_2_TCGA_cell_death-Unnamed_173
Caption: Supporting Table 8.2  Click here for additional data file
Genes (32): ADAMDEC1, AMDHD1, ANAPC2, ATP1A1, ATP5MC1, BDKRB1, CBX6, DNAJB1, DYNC1LI2, EEF1E1, EPB41, FADS2, HMBOX1, IFIT1, IRAK4, KDM1A, LRRC14, MAP4K5, MAPK11, MAT2A, MNMIP1, MYO1E, NAA35, NF1, PDE4D, PFKFB2, SMTN, STT3A, ZBTB12, ZBTB46, ZHX1, ZNF207

Column: ADVS-8-2101458-s008.xlsx-S_Table_8_2_TCGA_cell_death-Unnamed_174
Caption: Supporting Table 8.2  Click here for additional data file
Genes (32): ADH6, ARHGDIB, ATG5, BDKRB2, CEBPB, CELSR3, CHGA, CNOT7, DDIT3, DMRTB1, DNM2, GATAD2B, GATM, GLIS2, HERC5, KCTD9, KPNB1, LIN7C, MAPK9, MMD, NAGA, NAGK, NDOR1, NPC1, RAB27B, RPP21, SEC61A1, SH3GLB2, STK32A, TADA2A, TRAF4, USB1

Column: ADVS-8-2101458-s008.xlsx-S_Table_8_2_TCGA_cell_death-Unnamed_175
Caption: Supporting Table 8.2  Click here for additional data file
Genes (32): ALDH7A1, ANAPC4, ARMCX3, BCL2L2, CAB39L, CASP8AP2, CD44, CDC42EP1, CDV3, DEPDC7, DUSP3, FOXP1, GCKR, GNG3, IP6K2, IRAK3, LMNB1, MAPK10, NSMCE3, OCIAD2, OPLAH, PLEKHM1, PSEN2, PSRC1, PYCARD, RCCD1, SAA1, SHC1, SHOX2, SIRAL1, TGFBR3, WIPF1

Column: ADVS-8-2101458-s008.xlsx-S_Table_8_2_TCGA_cell_death-Unnamed_176
Caption: Supporting Table 8.2  Click here for additional data file
Genes (32): BIRC5, CALCA, DMPK, DUSP4, EPHA3, FES, HSPB8, KRIT1, LIFR, MAPK13, MYO1B, NFKBIA, NMNAT3, NUDCD2, NUDT7, NUMA1, PCYT2, PIK3CA, PSME1, RAP1GAP, RBMS3, S100A3, SALL4, SH3KBP1, SLC32A1, SMARCD1, TCEAL2, TMEM79, TYW2, VCAN, XCL1, ZMYM5
